Paper: PMC3061835
Source: Rummagene, which extracts columns of genes from supplementary tables. Genes are given as human symbols even where the study used another organism, and not in the table's order.

Column: v1.xml-Table_3-Marker
Genes (8): CD14 CD19 CD4 CD69 CD8A IL2 NCAM1 TNF
